Paper: PMC11904182
Source: Rummagene, which extracts columns of genes from supplementary tables. Genes are given as human symbols even where the study used another organism, and not in the table's order.

Column: 41419_2025_7481_MOESM4_ESM.pdf-0-Unnamed_0
Genes (15): BAD BAK1 BAX BBC3 BCL2 BCL2L11 ELK1 ELK3 ELK4 GAPDH HSPA1A MCL1 PMAIP1 SRF STAT3
